Paper: PMC12041840
Gene lists read by software from the paper's tables and supplementary files (Rummagene). Names were converted to human gene symbols, whatever the organism studied; row order is not kept.

Column: JGC4-34-0.nxml-TABLE_2-Gene
Genes (28): PTPN11, TRIM63, GLA, TNNT2, KLHL24, RIT1, TNNI3, JPH2, ALPK3, FHL1, FLNC, MYL3, FHOD3, MYBPC3, ACTN2, PLN, RAF1, PRKAG2, LAMP2, TNNC1, TTR, CSRP3, MYL2, CACNA1C, DES, TPM1, MYH7, ACTC1
